Paper: PMC11852680
Source: Rummagene, which extracts columns of genes from supplementary tables. Genes are given as human symbols even where the study used another organism, and not in the table's order.

Column: biomedicines-13-00459.nxml-Table_7-Gene_Name
Genes (5): TRAF1, IL10RA, IL23R, IL27, NOD2

Column: biomedicines-13-00459.nxml-Table_8-Gene_SNP
Genes (8): IL27, NOD2, IL10RA, NLRP1, TRAF1, CARD9, TYK2, IL4
